Paper: PMC12382868
Gene lists read by software from the paper's tables and supplementary files (Rummagene). Names were converted to human gene symbols, whatever the organism studied; row order is not kept.

Column: antioxidants-14-01015.nxml-Table_1-HDAC
Genes (8): HDAC6 HDAC5 HDAC2 SIRT3 HDAC9 HDAC3 SIRT1 SIRT2
